Paper: PMC9472524
Source: Rummagene, which extracts columns of genes from supplementary tables. Genes are given as human symbols even where the study used another organism, and not in the table's order.

Column: DataSheet_1.xlsx-Table_S5-Table_S4_Differentially_expressed_genes_between_high_and_low_MS4A6A_expression_groups_in_glioma_samples
Caption: = 305, 335 from Rembrandt, and 192 from Gravendeel, were included in our research (**Table S1**)  Click here for additional data file
Genes (1382): A1BG A2M AAMDC ABCC3 ABI3 ABRACL ACAA2 ACOT9 ACP5 ACTA2 ACTB ACTG2 ACTL6B ACTN1 ADA2 ADAM9 ADM ADORA3 ADPRS AEBP1 AGTRAP AIF1 AK2 AKR1A1 ALDH16A1 ALOX5 ALOX5AP ANAPC11 ANG ANGPT2 ANGPTL4 ANKRD22 ANO6 ANP32B ANXA1 ANXA2 ANXA5 AP1S2 AP2S1 APBB1IP APLN APLNR APOBEC3C APOBEC3G APOBR APOC1 APOC2 APOL1 APOL4 ARAF ARF4 ARHGAP15 ARHGAP4 ARHGAP45 ARHGAP9 ARHGDIB ARHGEF1 ARID5A ARL4C ARPC1A ARPC1B ARPC2 ARPC3 ARPC5 ARPP21 ASAH1 ASAP3 ASF1B ASIP ATCAY ATF3 ATF5 ATOX1 ATP1B3 ATP5F1E ATP5IF1 ATP5MC3 ATP5ME ATP5MF ATP5MG ATP5MK ATP5PB ATP5PD ATP5PF ATP6V0C ATP6V0E1 ATP6V1G1 ATRAID ATRNL1 AURKB AVIL B2M B4GALT1 BACC1 BACE2 BAG3 BANF1 BATF BATF3 BCAM BCL2A1 BCL2L12 BCL3 BGN BIRC5 BLOC1S1 BLVRB BOLA2B BOLA3 BRI3 BST1 BST2 BTBD19 BTF3 BTG1 BTG3 BTN3A2 BUD31 C11orf24 C19orf53 C19orf81 C1QA C1QB C1QC C1QTNF1 C1R C1RL C1S C1orf162 C1orf54 C2 C3 C3AR1 C4A C4B C5AR1 C5orf15 CA3 CA9 CABP1 CALD1 CALHM6 CALR CALU CALY CAMK2A CAMKV CAMTA1 CAPG CAPN5 CAPNS1 CAPS CAPZB CARD16 CARD19 CASP1 CASP4 CASP6 CAST CAV1 CAV2 CAVIN1 CAVIN3 CBR1 CCDC167 CCK CCL2 CCL3 CCL5 CCN1 CCN2 CCNB2 CCR1 CCT6A CCT8 CD14 CD151 CD163 CD164 CD248 CD276 CD300A CD33 CD37 CD3D CD4 CD44 CD48 CD52 CD53 CD58 CD59 CD63 CD68 CD74 CD86 CD9 CD93 CD99 CDC20 CDC26 CDC42 CDC42EP5 CDK1 CDK2 CDK4 CDK5R2 CDKN1A CDKN2C CDKN3 CEBPB CEBPD CELF4 CENPF CENPM CENPU CETN2 CFAP144 CFAP276 CFD CFH CFI CHCHD5 CHGA CHGB CHI3L1 CHI3L2 CHMP2A CHPF CHRM1 CIAO2A CIAO2B CIB1 CIITA CIMAP1B CIMAP3 CITED1 CKLF CKMT1A CKMT1B CKS2 CLCF1 CLEC11A CLEC18A CLEC18B CLEC2B CLEC7A CLIC1 CLIC4 CLU CMC2 CMTM3 CMTM6 CMTM7 CNIH4 CNN2 CNN3 COL18A1 COL1A1 COL1A2 COL3A1 COL4A1 COL4A2 COL5A1 COL5A2 COL6A1 COL6A2 COL6A3 COLEC12 COLGALT1 COMMD6 COPS9 COPZ2 COTL1 COX14 COX17 COX6B1 COX6C COX7C COXFA4L2 CP CPLX1 CPLX2 CPQ CPVL CREB5 CREG1 CRISPLD1 CRYAB CRYM CRYZ CSF1 CSF1R CSF3R CSRP2 CSTA CSTB CTHRC1 CTNNBL1 CTSA CTSB CTSC CTSD CTSH CTSK CTSL CTSS CTSZ CXCL10 CXCL16 CXCL8 CXCR4 CYBA CYBB CYP21A2 CYP27A1 CYSTM1 CYTL1 DAB2 DAD1 DAP DBI DCTD DDB2 DDIT3 DDN DDOST DEF6 DENND2D DEPP1 DGUOK DHRS3 DIRAS3 DLGAP3 DNAJB1 DNAJB11 DNALI1 DNTTIP2 DOK2 DOK3 DPM3 DPY30 DRAM2 DTX3L DTYMK DUSP23 DYNLL1 DYNLRB1 DYNLT1 DYRK4 EBI3 ECE1 ECI2 ECSCR EDEM2 EFEMP1 EFEMP2 EFNA1 EGR1 EHD2 EHD4 EIF1 EIF3I EIF4A3 EIF4EBP1 EIF4EBP3 ELFN2 ELOB ELOC ELOVL1 EMILIN1 EMILIN2 EMP1 EMP3 EN1 ENG ENY2 EPCIP ERVK3-1 ESM1 ETHE1 ETNPPL EVA1B EVA1C EVI2B F13A1 F2R F3 FAAP20 FABP5 FABP7 FAH FAM111A FAM114A1 FAM162A FAM163B FAM174C FAM181A FAM187A FAM20A FAM20C FAS FAU FBLIM1 FBLN5 FBP1 FBXO32 FCER1G FCGBP FCGR1A FCGR2A FCGR2B FCGR2C FCGR3A FCGRT FERMT3 FHL3 FHOD1 FILIP1L FKBP10 FKBP1A FKBP5 FLNA FLNC FMOD FN1 FOLR2 FOS FOSL1 FOSL2 FOXJ1 FOXM1 FPR1 FPR3 FRZB FSTL1 FTH1 FTL FUCA1 FUCA2 FUOM FXYD5 G0S2 GABRA5 GABRB3 GABRG2 GADD45A GADD45B GADD45GIP1 GAL3ST4 GAPDH GBE1 GBP1 GBP2 GBP3 GDF1 GDF15 GEM GGCT GGH GGT5 GIMAP2 GIMAP4 GLA GLIPR1 GLIPR2 GLMP GLRX GMFG GMPR GNAI3 GNB2 GNG10 GNG12 GNG5 GNGT2 GNL2 GNLY GPNMB GPR34 GPR65 GPSM3 GPX1 GPX3 GPX7 GPX8 GRIN1 GRN GSDMD GSN GSTK1 GSTO1 GSTP1 GTF2A2 GTF3A GTF3C6 GYPC GZMA H1-4 H2AC13 H2AC16 H2AC17 H2AJ H2AZ1 H2BC15 H2BC17 H2BC18 H2BC26 H3-3A H3C13 H3C14 H3C15 H4C1 H4C11 H4C14 H4C15 H4C16 H4C2 H4C3 H4C5 HAMP HAP1 HAVCR2 HCK HCLS1 HCST HDAC1 HEBP1 HEBP2 HEXA HEXB HILPDA HK3 HLA-A HLA-B HLA-C HLA-DMA HLA-DMB HLA-DOA HLA-DPA1 HLA-DPB1 HLA-DQA1 HLA-DQB1 HLA-DRA HLA-DRB1 HLA-E HLA-F HLX HM13 HMG20B HMGB2 HMGN1 HMGN2 HMGN3 HMOX1 HNRNPA3 HOMER3 HOXB2 HOXB3 HOXD9 HP HPCA HPCAL4 HRH3 HSBP1 HSD17B10 HSD3B7 HSP90B1 HSPA1B HSPA5 HSPA6 HSPB1 HSPB6 HSPE1 HSPG2 HTRA3 HYAL2 IBSP ICAM1 ID3 IER2 IER3 IER5L IFI16 IFI27 IFI30 IFI35 IFI44 IFI44L IFI6 IFITM1 IFITM2 IFITM3 IFNGR2 IFT25 IGFBP2 IGFBP3 IGFBP4 IGFBP5 IGFBP7 IGFLR1 IGSF6 IKBIP IL10RA IL10RB IL13RA1 IL13RA2 IL18 IL18BP IL2RG IL32 IL4I1 INA INAFM1 INPP5D IQGAP1 IQGAP2 IQSEC3 IRF1 IRF3 IRF7 ISG15 ISG20 ISLR ITGA5 ITGB1 ITGB2 ITGB3BP ITGB4 ITGB5 ITM2B ITPKC JAML JOSD2 JPH3 JPT1 JUN JUNB KCNC2 KCNIP2 KCNT1 KDELR1 KDELR2 KIAA0040 KIF2C KIF9 KLHDC8A KPNA2 KRT10 KRTCAP2 LAIR1 LAMA4 LAMB1 LAMB2 LAMC1 LAMC3 LAMP2 LAMTOR2 LAMTOR5 LAP3 LAPTM4A LAPTM5 LAT2 LCP1 LCP2 LDHA LGALS1 LGALS3 LGALS3BP LGALS9 LGMN LHFPL6 LILRB1 LILRB2 LILRB4 LITAF LMNA LMO2 LOX LOXL1 LOXL2 LPAR6 LRRC25 LRRC32 LRRN4CL LSM10 LSM2 LSM5 LSM7 LST1 LTBR LTF LUM LXN LY86 LY96 LYN LYZ MAD2L2 MAFB MAFF MAN1C1 MANF MAOB MAP2K3 MAP3K6 MAP3K7CL MATN2 MCAM MCUB MDK METRNL METTL1 MFAP2 MFAP4 MFNG MFSD1 MGP MGST1 MGST2 MIA MICALL2 MICOS10 MIEN1 MIF MILR1 MMP14 MMP19 MMP2 MMP9 MNDA MOV10 MOXD1 MPPED1 MRC2 MRPL13 MRPL20 MRPL33 MRPL36 MRPL51 MRPL52 MRPS15 MRPS18C MRPS33 MRPS6 MS4A4A MS4A4E MS4A6A MS4A7 MSMP MSN MSR1 MT-ATP6 MT-CO2 MT-ND3 MT1E MT1F MT1G MT1M MT1X MT2A MTHFS MTMR11 MUC1 MVP MX1 MYBL2 MYD88 MYDGF MYL12A MYL12B MYL6 MYL9 MYO1E MYO1F MYO1G MYO9B MYOF MYT1L NABP1 NAGK NAMPT NCF1 NCF4 NCKAP1L NDC80 NDUFA1 NDUFA12 NDUFA3 NDUFB2 NDUFB3 NDUFB4 NDUFB5 NDUFC1 NDUFS5 NDUFS6 NECAP2 NECTIN2 NEFL NEFM NEK6 NENF NEURL1 NFIL3 NFKB2 NGFR NICOL1 NINJ1 NKG7 NLRC5 NMB NME1-NME2 NMI NNMT NOP10 NPC2 NPL NPNT NQO1 NRM NRP1 NRXN1 NSG2 NUCB1 NUDT1 NUPR1 NUSAP1 NXT1 OAS1 OAS2 OAZ1 OCIAD2 ODC1 OLFML2B OLFML3 ORMDL2 OSBPL3 OSCAR OSMR OST4 OSTC OSTF1 P3H2 P4HB PABPC1L PACSIN1 PARP10 PARP9 PARVG PBK PCBP1 PCLAF PCNA PCOLCE PDCD5 PDE2A PDIA3 PDIA4 PDIA5 PDIA6 PDLIM1 PDLIM3 PDLIM4 PDLIM7 PDPN PEPD PFDN2 PFN1 PGAM2 PGAP6 PHC2 PHF11 PHLDA2 PHPT1 PHYHIP PI3 PIGT PIM1 PINLYP PKIB PLA2G2A PLA2G5 PLAAT4 PLAT PLAU PLAUR PLCB2 PLEK PLEKHA4 PLEKHG2 PLIN2 PLK3 PLOD1 PLOD2 PLOD3 PLP2 PLPPR3 PLS3 PLSCR1 PLTP PLVAP PLXND1 PMP2 PMP22 PNRC2 PODNL1 POLD4 POLR2G POLR2I POLR2J POLR2L POMP POP4 POSTN PPCS PPDPF PPIB PPIC PPP1CA PPP1R14B PPP1R18 PPT1 PRAF2 PRDX1 PRDX4 PRDX6 PRELID1 PRKD2 PROCR PROS1 PRR13 PRSS23 PSENEN PSMA3 PSMA4 PSMA5 PSMB10 PSMB3 PSMB4 PSMB8 PSMB9 PSMC2 PSME1 PSME2 PSMG2 PSORS1C1 PSRC1 PTGFRN PTGS1 PTN PTP4A3 PTPN6 PTPRC PTTG1 PTX3 PXN PYCARD PYGL PYURF RAB13 RAB20 RAB32 RAB34 RAB42 RABAC1 RAC2 RAN RAP1A RAP1B RARRES2 RBBP8 RBFOX1 RBFOX3 RBIS RBMS1 RBP1 RBPMS RCAN1 RCN3 RDH10 REEP4 RELB RENBP REXO2 RFTN1 RFXANK RGS1 RGS10 RGS16 RGS19 RHBDF1 RHOA RHOC RHOG RIMS1 RIMS2 RNASE1 RNASE2 RNASE4 RNASE6 RNASEH2A RNASEK RNASET2 RNF135 RNF181 RNF7 ROMO1 RPA3 RPF1 RPH3A RPL11 RPL14 RPL19 RPL22 RPL22L1 RPL23A RPL24 RPL26 RPL27 RPL27A RPL28 RPL31 RPL32 RPL34 RPL35 RPL35A RPL36 RPL36A RPL36AL RPL37 RPL37A RPL38 RPL39 RPL41 RPL5 RPLP1 RPLP2 RPN2 RPP21 RPS10 RPS11 RPS12 RPS13 RPS14 RPS15 RPS15A RPS16 RPS17 RPS18 RPS19 RPS2 RPS20 RPS21 RPS24 RPS25 RPS26 RPS27 RPS27L RPS28 RPS29 RPS3A RPS4X RPS4Y1 RPS5 RPS6 RPS7 RPS8 RRAS RRM2 RTL8A RTRAF RUBCNL RUNX1 S100A10 S100A11 S100A13 S100A16 S100A2 S100A3 S100A4 S100A6 S100A8 S100A9 S100B S1PR3 SAA1 SAA2 SAMSN1 SASH3 SAT1 SBNO2 SCIN SCN3B SCP2 SCPEP1 SCRT1 SDCBP SDF2L1 SEC11A SEC11C SEC61A1 SEC61B SEC61G SECTM1 SELENON SELENOP SELENOS SERF2 SERINC2 SERPINA1 SERPINA3 SERPINA5 SERPINB1 SERPINB6 SERPINB8 SERPINE1 SERPINF1 SERPING1 SERPINH1 SERTAD1 SERTAD3 SF3B5 SF3B6 SFRP4 SH3BGRL SH3BGRL3 SHC1 SHISA5 SHKBP1 SIGLEC1 SIGLEC10 SIGLEC7 SIGLEC9 SIL1 SIPA1 SLA SLAMF8 SLC11A1 SLC15A3 SLC16A3 SLC17A7 SLC1A5 SLC2A4RG SLC2A5 SLC35D2 SLC39A4 SLC40A1 SLC43A3 SLC47A2 SLC4A2 SLC67A1 SLC6A17 SLC7A7 SLC8A2 SLIRP SLN SLPI SMARCE1 SMC4 SMCO4 SMIM26 SMIM30 SMS SNAP25 SNAP91 SNAPC2 SNCB SNRPB SNRPB2 SNRPC SNRPD2 SNRPF SNRPG SOCS1 SOCS2 SOCS3 SOD2 SOD3 SOX18 SP100 SP110 SP140L SPA17 SPARC SPATS2L SPCS1 SPHK1 SPI1 SPOCD1 SPON2 SPP1 SPRY1 SPRY2 SPTSSA SQOR SRGN SRM SRP14 SRPX SRPX2 SSB SSBP1 SSR3 SSR4 ST14 ST8SIA3 STAB1 STAT1 STAT5A STEAP3 STING1 STMN2 STMP1 STXBP2 SUB1 SULF1 SULT4A1 SUMO2 SUSD2 SV2B SVBP SVOP SYDE1 SYF2 SYN1 SYN2 SYNC SYNGR2 SYP SYT1 SYT13 SYT4 SZRD1 TACC3 TAGLN TAGLN2 TAP1 TARS1 TBC1D1 TBCA TBXAS1 TCEAL9 TCIM TCIRG1 TEAD2 TEAD4 TFPI TGFB1 TGFB1I1 TGFB2 TGFBI TGIF1 THEMIS2 TIMM8B TIMP1 TIMP2 TIPE2 TK1 TLR2 TM4SF1 TMA7 TMBIM1 TMCO1 TMED5 TMED9 TMEM106C TMEM109 TMEM123 TMEM130 TMEM147 TMEM151B TMEM158 TMEM176A TMEM176B TMEM230 TMEM255A TMEM255B TMEM258 TMEM35B TMEM45A TMEM50A TMEM54 TMEM59 TMEM60 TMSB10 TMSB4X TMT1B TMUB1 TNC TNFAIP2 TNFAIP6 TNFRSF12A TNFRSF14 TNFRSF1A TNFRSF1B TNFSF12 TNFSF13B TNR TOMM5 TOMM6 TOMM7 TOP2A TP53I13 TP53I3 TPM2 TPM4 TPT1 TPX2 TRAPPC1 TREM1 TREM2 TRH TRIM22 TRIM47 TRIP10 TRIP6 TROAP TSPAN6 TSPO TUB TUBA1A TUBA1C TUBB6 TWF2 TWIST1 TWSG1 TXN TXNDC12 TXNDC17 TXNDC5 TXNL4A TYMP TYMS TYROBP UACA UBA52 UBALD2 UBD UBE2A UBE2C UBE2L6 UBE2S UBL5 UCP2 UFD1 UNC93B1 UPP1 UQCC5 UQCR10 UQCRH UQCRQ VAMP3 VAMP5 VAMP8 VASN VASP VAT1 VAV1 VCAM1 VEGFA VIM VKORC1 VMO1 VSIG4 VSNL1 VSTM2A VWA1 WARS1 WAS WDR83OS WEE1 WTAP WWTR1 XBP1 YBX1 YBX3 ZDHHC12 ZFP36 ZFP36L2 ZNF436 ZNHIT1 ZYX

Column: DataSheet_1.xlsx-Table_S14-Table_S14_Differencially_mutated_genes_between_MS4A6A_subgroups
Caption: = 305, 335 from Rembrandt, and 192 from Gravendeel, were included in our research (**Table S1**)  Click here for additional data file
Genes (17): CACNA2D1 CIC EGFR FLG FUBP1 GABRB2 HYDIN IDH1 IDH2 KEL KSR2 NOTCH1 PTEN RB1 SCN7A TMEM132B TTN

Column: fimmu-13-865020.nxml--Gene_markers
Caption: ρ = 0.591, p < 0.001; LGG: CD163: ρ = 0.750, p < 0.001 (**Table 2**)  Correlation analysis between MS4A6A expression and related markers of immune cells using data in TIMER databasePCD19CD79ACD3DCD3ECD2CD8ACD8BCD86CSF1RCCL2CD68IL10NOS2IRF5CD163VSIG4MS4A4ACEACAM8ITGAMCCR7KIR2DL1KIR2DL3KIR3DL1KIR3DL2KIR3DL3KIR2DS4CD1CTHBDNRP1IL3RAITGAXTBX21STAT4STAT1IFNGTNFGATA3STAT6STAT5AIL13BCL6IL21IL17AFOXP3CCR8STAT5BTGFB1PDCD1CTLA4HAVCR2GZMB
Genes (51): BCL6 CCL2 CCR7 CCR8 CD163 CD19 CD1C CD2 CD3D CD3E CD68 CD79A CD86 CD8A CD8B CEACAM8 CSF1R CTLA4 FOXP3 GATA3 GZMB HAVCR2 IFNG IL10 IL13 IL17A IL21 IL3RA IRF5 ITGAM ITGAX KIR2DL1 KIR2DL3 KIR2DS4 KIR3DL1 KIR3DL2 KIR3DL3 MS4A4A NOS2 NRP1 PDCD1 STAT1 STAT4 STAT5A STAT5B STAT6 TBX21 TGFB1 THBD TNF VSIG4
